Paper: PMC9669866
Source: Rummagene, which extracts columns of genes from supplementary tables. Genes are given as human symbols even where the study used another organism, and not in the table's order.

Column: WJCC-10-11690.nxml--Unnamed_0
Caption: expressed in tumors or their microenvironment, making them promising candidates as target for drug development[**1**]  Ubiquitin-specific proteases studied in breast cancerUSP1USP4USP7USP9XUSP11USP14USP15USP18USP20USP22USP28USP32USP33USP37USP39
Genes (15): USP1, USP11, USP14, USP15, USP18, USP20, USP22, USP28, USP32, USP33, USP37, USP39, USP4, USP7, USP9X
